Source: Rummagene, which extracts columns of genes from supplementary tables. Genes are given as human symbols even where the study used another organism, and not in the table's order.

Genes (6): PARP1 MAP1LC3B ATXN3 VCP GAPDH CASP7
Column: Data_Sheet_1.pdf-1-Antibody_target
Caption: a complete list of degenerated primer sequence and employed restriction enzymes are provided in **Supplementary Tables S1, S2**  Click here for additional data file

Paper: PMC10235640
